Source: Rummagene, which extracts columns of genes from supplementary tables. Genes are given as human symbols even where the study used another organism, and not in the table's order.

Genes (26): SETD2, FZR1, PKMYT1, BRCA2, MYC, RB1, RAD51B, NBN, FBXW7, ATM, CCNE1, ATR, BRCA1, RAD17, ATRIP, RNASEH2B, CHTF8, PALB2, RNASEH2A, TP53, CDK12, PPP2R1A, REV3L, RAD50, MRE11, KRAS
Column: mmc9.docx-0-Target_gene; mmc12.xlsx-call_df_purple_genosity_110621-gene; mmc12.xlsx-call_df_purple_genosity_110621-ensembl_gene_id

Paper: PMC10340082
